Gene lists read by software from the paper's tables and supplementary files (Rummagene). Names were converted to human gene symbols, whatever the organism studied; row order is not kept.

Genes (828): A2M, ABCA10, ABCA12, ABCA13, ABCA2, ABCA5, ABCA7, ABCB1, ABCB4, ABCC4, ABCC8, ABCC9, ABTB3, ACACA, ACACB, ACAN, ACTN2, ACVR2A, ADAMTS10, ADAMTS12, ADAMTS16, ADAMTS18, ADAMTS2, ADAMTS5, ADAMTS9, ADAMTSL1, ADAMTSL3, ADCY10, ADCY8, ADGRB1, ADGRB3, ADGRG4, ADGRL2, ADGRL3, ADGRV1, AFDN, AFF2, AFF3, AGAP1, AHCTF1, AHNAK, AHNAK2, AKAP12, AKAP13, AKAP6, AKAP9, ALMS1, ANK1, ANK2, ANK3, ANKRD11, APC, APOB, AR, ARFGEF1, ARFGEF2, ARHGAP33, ARHGAP5, ARHGEF17, ARID1A, ARID1B, ARID2, ARPP21, ASCC3, ASH1L, ASPM, ASTN1, ASTN2, ASXL1, ASXL3, ATAD2, ATM, ATP10A, ATP10D, ATP1A4, ATP2B2, ATP2B3, ATP4A, ATR, ATRX, ATXN2L, AUTS2, BBS9, BCL11A, BCL9, BCL9L, BCLAF1, BCOR, BCORL1, BDP1, BIRC6, BLTP1, BLTP2, BMPR2, BNC2, BOD1L1, BPTF, BRCA2, BRINP1, BRINP3, BRWD1, BRWD3, BSN, C2CD3, C3, CACNA1A, CACNA1B, CACNA1C, CACNA1D, CACNA1E, CACNA1G, CACNA1H, CACNA1I, CACNA1S, CACNA2D3, CAD, CAMSAP1, CAMSAP2, CAMTA1, CARD11, CASZ1, CCDC40, CCDC73, CCDC88A, CD163L1, CD93, CDH1, CDH10, CDH11, CDH12, CDH18, CDH20, CDH23, CDH4, CDH8, CDH9, CDHR2, CDK12, CDK5RAP2, CELSR1, CELSR2, CELSR3, CEMIP, CENPF, CEP250, CEP290, CFAP65, CFH, CHD3, CHD4, CHD5, CHD6, CHD7, CHD9, CIC, CLUH, CMYA5, CNOT1, CNTLN, CNTN1, CNTN3, CNTN4, CNTN5, CNTN6, CNTNAP1, CNTNAP2, CNTNAP5, COL11A1, COL12A1, COL14A1, COL15A1, COL1A2, COL20A1, COL22A1, COL24A1, COL27A1, COL4A1, COL4A4, COL5A1, COL5A2, COL6A2, COL6A3, COL6A6, COL7A1, CPAMD8, CPLANE1, CPS1, CPSF1, CPXM2, CR1, CREBBP, CSMD1, CSMD2, CSMD3, CSPG4, CTCF, CTNNA2, CTNNA3, CTNNB1, CTNND1, CTNND2, CUBN, CUL9, CUX1, DCAF12L1, DCAF12L2, DCC, DCDC1, DCHS1, DCHS2, DCLK1, DCSTAMP, DENND3, DIDO1, DIP2C, DISP3, DLC1, DLEC1, DLG2, DLGAP2, DLGAP4, DMD, DMXL1, DMXL2, DNAH1, DNAH10, DNAH11, DNAH17, DNAH2, DNAH3, DNAH5, DNAH7, DNAH8, DNAH9, DOCK10, DOCK2, DOCK3, DOCK4, DOP1A, DOP1B, DPP10, DPYD, DSCAM, DSCAML1, DSEL, DSP, DST, DUOX2, DYNC1H1, DYNC2H1, DYSF, EDNRB, EIF4G1, EIF5B, ELMO1, ELOA2, EP400, EPB41L3, EPG5, EPHA2, EPHA3, EPHA5, EPHA6, EPHB1, EPPK1, ERBB2, ERBB3, ERBB4, ERICH3, ESRP1, EVC, EVC2, EVPL, F5, F8, FAM135B, FAM47C, FANCM, FASN, FAT1, FAT2, FAT3, FAT4, FBN1, FBN2, FBN3, FBXW7, FCGBP, FCRL3, FER1L6, FHOD3, FLG, FLG2, FLNA, FLNB, FLNC, FLRT2, FLT4, FMN2, FN1, FRAS1, FREM1, FREM2, FRY, FRYL, FSHR, FSIP2, FSTL5, GALNT17, GBF1, GCN1, GLI3, GNAS, GOLGA3, GOLGB1, GPATCH8, GPR158, GPR179, GREB1, GRIA2, GRID1, GRID2, GRIN2A, GRIN3A, GRIP1, GRM1, GRM2, GRM3, GRM5, GRM7, GRM8, GTF3C1, HCN1, HDAC4, HDLBP, HECTD4, HECW1, HECW2, HELZ2, HERC1, HERC2, HFM1, HIVEP1, HIVEP2, HIVEP3, HLA-B, HMCN1, HRNR, HSPG2, HTT, HUWE1, HYDIN, ICE1, IGF2R, IGSF1, IGSF10, IMPG2, IRS1, IRS4, ITIH5, ITPR1, ITPR2, ITPR3, JARID2, JCAD, JMJD1C, KALRN, KAT6A, KCNA5, KCNB2, KCNH1, KCNH8, KCNMA1, KCNQ5, KCNT2, KCNU1, KIAA1217, KIAA1549, KIDINS220, KIF13A, KIF21A, KIF21B, KIF26B, KIF2B, KLF3, KMT2A, KMT2B, KMT2C, KMT2D, KMT2E, KRAS, KSR2, LAMA1, LAMA2, LAMA3, LAMA4, LAMA5, LAMB2, LAMB4, LARP4B, LCT, LPA, LRBA, LRFN3, LRFN5, LRP1, LRP12, LRP1B, LRP2, LRP5, LRRC4B, LRRC7, LRRIQ1, LRRK1, LRRK2, LRRN3, LYST, MACF1, MAGEC1, MAGI2, MAP1B, MAP2, MAP2K7, MBD6, MDC1, MDN1, MED12L, MEGF8, MGA, MIA3, MIDEAS, MKI67, MPDZ, MROH2B, MTCL1, MTCL3, MTOR, MTUS2, MUC16, MUC17, MUC2, MUC4, MUC5B, MUC6, MXRA5, MYCBP2, MYH10, MYH13, MYH2, MYH3, MYH4, MYH6, MYH7, MYH7B, MYH8, MYH9, MYLK, MYO15A, MYO16, MYO18B, MYO1F, MYO3A, MYO5A, MYOF, MYOM2, MYT1L, NALCN, NAV2, NAV3, NBAS, NBEA, NBEAL2, NCAM2, NCAN, NCKAP5, NCOA2, NCOR1, NCOR2, NEB, NEXMIF, NF1, NFASC, NFATC2, NID1, NIN, NINL, NIPBL, NLGN4X, NLRC5, NOS1, NOTCH1, NOTCH2, NOTCH3, NOTCH4, NPAP1, NPBWR1, NRG1, NRG3, NRIP1, NRK, NRXN1, NRXN2, NRXN3, NSD1, NSD2, NTNG1, NUMA1, NUP205, NUP210, OBSCN, OBSL1, OCA2, OPLAH, OTOF, PAPPA, PAPPA2, PARD3B, PBRM1, PCDH10, PCDH11X, PCDH15, PCDH17, PCDH18, PCDH19, PCDH20, PCDH7, PCDH8, PCDH9, PCDHA1, PCDHA11, PCDHA12, PCDHA13, PCDHA3, PCDHA4, PCDHA7, PCDHA8, PCDHA9, PCDHB11, PCDHB12, PCDHB2, PCDHB5, PCDHB6, PCDHB7, PCDHB8, PCDHGA12, PCDHGA5, PCDHGB3, PCLO, PCNT, PCNX2, PDCD11, PDE3A, PDE4DIP, PDZD2, PDZRN4, PEG3, PGM5, PHF2, PIK3CA, PIK3CG, PKD1, PKD1L1, PKDREJ, PKHD1, PKHD1L1, PLCL1, PLEC, PLEKHA6, PLXNA1, PLXNA2, PLXNA3, PLXNA4, PLXNB1, PLXNB2, PLXNC1, PNPLA7, POGZ, POLE, POLQ, POP1, PPFIA2, PPP1R3A, PRAG1, PRDM2, PRDM9, PREX2, PRG4, PRKDC, PRRC2A, PRRC2B, PRUNE2, PRX, PSME4, PTCH1, PTEN, PTPN13, PTPN23, PTPRB, PTPRD, PTPRJ, PTPRM, PTPRS, PTPRT, PTPRU, PTPRZ1, PXDN, PXDNL, PZP, RAI1, RANBP2, RASA1, RBBP6, RBM6, RELN, RERE, REV3L, RGPD4, RGS12, RGS22, RHOA, RIF1, RIMS1, RIMS2, RNF213, RNF43, ROBO1, ROBO2, ROCK1, ROS1, RP1, RP1L1, RPL22, RXFP3, RYR1, RYR2, RYR3, SACS, SALL1, SALL3, SALL4, SAMD9, SAMD9L, SBF1, SCAF4, SCAND3, SCN10A, SCN11A, SCN1A, SCN2A, SCN3A, SCN4A, SCN5A, SCN9A, SDK1, SEC16A, SEMA5A, SEMA5B, SEMA6D, SETBP1, SETX, SFMBT2, SHANK2, SHOC1, SI, SIGLEC1, SIPA1L1, SIPA1L2, SIPA1L3, SLC12A1, SLC12A7, SLC9C2, SLCO5A1, SLIT2, SLIT3, SLITRK1, SLITRK2, SLITRK5, SLITRK6, SLX4, SMAD4, SMARCA2, SMARCA4, SORCS1, SORCS3, SORL1, SOX7, SPAG17, SPART, SPATA31A6, SPATA31D1, SPEF2, SPEG, SPEN, SPHKAP, SPTA1, SPTAN1, SPTB, SPTBN1, SPTBN2, SPTBN4, SPTBN5, SRCAP, SRRM2, SSH2, STAB1, STAB2, STAG1, STXBP5L, SULF1, SUPT6H, SVEP1, SVIL, SYNE1, SYNE2, SYNJ2, SZT2, TACC2, TAF1L, TANC1, TCHH, TDRD6, TECTA, TENM1, TENM2, TENM3, TENM4, TEP1, TET1, TEX15, TG, THSD1, THSD7A, THSD7B, TIAM1, TIAM2, TIE1, TJP1, TLL1, TLN1, TLN2, TLR4, TMEM132D, TMEM94, TMPRSS15, TNC, TNN, TNR, TNRC6A, TNS1, TNS3, TNXB, TP53, TPO, TPR, TPTE, TRANK1, TRERF1, TRIO, TRIOBP, TRPA1, TRPM1, TRPM3, TRPS1, TRRAP, TSHZ2, TSHZ3, TTC3, TTI1, TTK, TTN, TUBGCP6, TULP4, UBR4, UBR5, UNC13C, UNC5C, UNC5D, UNC79, USH2A, USP34, USP9X, UTRN, VCAN, VPS13A, VPS13B, VPS13C, VPS13D, VWF, WDFY3, WDR33, WDR47, WDR49, WDR62, WDR90, WNK1, WWC3, XDH, XIRP2, XYLT2, YLPM1, ZAN, ZBTB20, ZC3H13, ZC3H18, ZDBF2, ZEB2, ZFAT, ZFHX3, ZFHX4, ZFP64, ZFPM2, ZNF106, ZNF208, ZNF236, ZNF292, ZNF407, ZNF43, ZNF462, ZNF516, ZNF521, ZNF536, ZNF646, ZNF71, ZNF804A, ZNF804B, ZNF831, ZNF835, ZZEF1
Column: Table2.XLSX-Sheet1-Table_S2_Genes_with_a_mutation_frequency_of_5_in_TCGA
Caption: Click here for additional data file

Genes (190): ABCB4, ABCC2, ACSM5, ACTN2, ADAMTSL3, AGBL4, AGPAT5, AHCYL2, ANKRD34A, APBA1, APOA1, ATP6V0A4, BOC, C4BPA, C8orf82, CACNA2D3, CACNG4, CALB2, CALCA, CAMKV, CARD9, CASQ2, CCDC144A, CCR9, CD177, CD1D, CD33, CD38, CDC42EP1, CDH26, CEL, CERS1, CFAP20DC, CHIT1, CHRNA3, CLDN10, CLDN9, CNGA3, COL6A5, COMP, COPS5, CYC1, CYSLTR2, DCC, DECR1, DKK1, DLGAP1, DLX3, DMD, DQX1, DSG3, DTD2, EMX1, ERC2, ERP27, F12, FAT3, FGFBP1, FOXD4, GABRB2, GBGT1, GCAT, GLDC, GNAO1, GPR156, GRIP1, GSR, GSTO2, HAND2, HLA-G, HR, IGF2BP1, IL20RA, INA, INTS10, IQSEC3, ITPK1, KCNA6, KCNG3, KCNIP1, KCNJ10, KCNMA1, KCNQ5, KCNS1, KIAA1549L, KLHL35, L1CAM, LAMP5, LEFTY1, LGSN, LRP2, LRRC55, LY6K, MAGED4B, MAGEE1, MAPK4, MCAT, METRN, MKRN3, MPPED1, MSH4, MTUS2, MUC16, NAT1, NGFR, NMNAT2, NOS1, NOX1, NPFFR1, NXPH4, OGDHL, OR2B6, OTOA, P2RY1, PADI3, PAH, PAX9, PCCB, PCDHB5, PCLO, PCP4L1, PDSS2, PGA3, PGBD5, PI16, PIK3R6, PKD1L2, PLA1A, PLA2G2D, PLIN4, PM20D2, PNMA3, POLR3G, PON3, PPARG, PSD, QPRT, QRSL1, RASGRF1, RBM11, RBPMS2, RLBP1, RSPO1, RSPO4, RTN4IP1, RUFY4, SAMM50, SCN2A, SERPINB6, SFRP1, SHROOM2, SLC18B1, SLC1A2, SLC2A14, SLC30A2, SLC7A14, SLCO1A2, SLCO1B3, SPEG, SV2C, SYNPO2, TFEC, TG, THBS4, TIFAB, TLR7, TMEM217, TNFSF9, TP63, TRIM72, TXNL4A, UBE2E2, UCHL1, UNC45B, UTS2R, VANGL2, VDAC3, VIP, VN1R1, VWDE, WNT6, WWC3, ZIC2, ZIC5, ZNF334, ZNF366, ZNF518B, ZNF541, ZNF772, ZNF829
Column: Table4.XLSX-Sheet1-Table_S4_Differentially_expressed_genes_between_the_high_and_low_FAMscore_subgroups_in_AHJU
Caption: Click here for additional data file

Paper: PMC9087633
